Paper: PMC11541570 (part 3 of 6)
Gene lists read by software from the paper's tables and supplementary files (Rummagene). Names were converted to human gene symbols, whatever the organism studied; row order is not kept.

Column: 12276_2024_1289_MOESM5_ESM.xlsx-kirc_normal-Unnamed_0
Genes (796): TCTN3 HEG1 ZRSR2 RAD54B PDGFB ZNF331 MICAL1 KLHL28 TRIM9 DGKH BACE1 SPTA1 PDZD2 EPB41L5 FANCC FTSJ3 STX4 GPAT2 KMT2E SHOC1 PDSS2 MAP3K8 ANKRD65 MTCL3 ATG16L1 TCHP MTMR1 E2F5 TRAPPC4 KICS2 SAMD3 FRMD4A L3MBTL3 ANKRD37 GNB4 GRB10 ATRN NAB1 RHD METTL21A NUDT5 CYYR1 CHDH WIZ CPTP PDCD1 CEACAM19 GIMAP6 CHPF SIGLEC11 KDM4C GCSAML CDC14B CNTLN SMCO4 FAM47E-STBD1 DDAH2 C19orf12 LIMS2 YTHDC2 MIGA1 PPM1D CCNB2 SDS ITFG2 SLC40A1 GLTP ZNF571 VARS2 ERBB3 SLC16A14 TDG JADE1 CHIC1 TP53INP2 LRRK2 SNTB1 ARHGEF2 ANLN TRIM32 PASK ICAM3 IL6R NHSL2 SMURF2 DOCK9 HECTD2 TMEM245 SLC7A1 PDS5A EEF1A1 TMEM52B PPIH CHST12 MAGI2 PLA1A CA9 ZNF808 FAS RALGAPA1 FOXN4 ZNF514 REC8 VGLL4 PSMB7 MOGAT2 INPP1 NTN4 CNTNAP3B KIF2C MYO1E OAS3 FNBP1L CEP290 CAPN1 DGKE RASGRP3 NAP1L1 USP8 MYOF CPSF6 DLX1 UBASH3A GFOD1 PCBP4 CYGB TMEM33 CCN6 TMEM87A FMNL3 ETF1 RUVBL1 RETREG3 SAMD9L PTPRK KCNC4 CLCN5 HAAO CDON SCRIB ZNF527 ATAD3A RBBP8 JADE2 TMEM156 EGFL7 IMPDH2 PARVB GAL3ST4 PGAP1 LRTOMT TBC1D1 TRHDE SLC4A7 VAV3 KIF16B TERT LETM2 RIMKLB USP35 UNC13D MPHOSPH6 ZDHHC24 SLC6A13 CD99L2 PRUNE2 BCORL1 BRINP1 RFX1 TRPM3 FATE1 ORC6 IL4I1 IGFBP3 BRD4 AGAP3 KSR1 UCP2 C2orf15 F2 RAB11FIP3 PTP4A3 NUF2 ECPAS SLC11A2 PABPC1L TSHZ1 CASP8 CLEC1A IFT43 RAB5C VPS35 IL10RA RDX FIBCD1 MX2 AGER INTS13 PTGDR LIMA1 OLFM2 ASPA FMO5 NUP58 PBRM1 COL4A1 TRNT1 NLK SPRY4 CD9 KRAS DLX2 PALM2AKAP2 PPT1 DNAH11 CDC42EP4 SSBP1 INTS14 EEF1E1 INSIG2 SLA HYCC1 SEMA4F CSNK2A1 DPY19L2 KALRN IPO8 IARS1 PUM2 E2F7 TASOR2 SPATS1 SPATA3 ST3GAL1 LHPP CAPN2 GRAP SLCO2B1 CTLA4 FKBP14 NR1H4 ATXN7L3 GFOD2 MSI2 TDO2 TRAK1 SORBS2 PRKAR1B CLEC1B PIKFYVE TMPRSS13 ARHGEF28 HS3ST2 STX2 MPST TROAP SLC16A11 GLG1 YBX1 TJP2 NBR1 PLEC MARCHF11 PTAR1 ANAPC7 TERF2IP GPR132 NT5E ROR1 DEPDC1 LDB2 LCP1 IFT27 ZNF226 ESRRG CYTIP USP34 NSMCE2 ERG DOT1L CCL2 BCAT1 COL6A2 SLC15A2 MEF2C LRCH4 STAU2 COTL1 ESD MITF GPRC5B PPP3CB PKD2L1 MAP3K7CL C5AR1 RNMT LCK ZC3H8 RBMY1E PYM1 MED22 PRPF8 NBPF11 TTC3 CDC45 IVD CRACDL RPH3A SETDB1 MANF PPM1F CIAPIN1 ESCO1 GPNMB TMEM53 C1QTNF7 RABGEF1 MMP14 CENPA HEXA PDGFA TAF6 HOXA7 SCYL3 PPM1B SRGAP2B ATP6V1B2 EVI5L HAPSTR1 CORIN SMTN CMPK1 CACNA2D3 NUDC NGDN WDR5 SHTN1 DNMT3A ADAMDEC1 PRRT3 SEL1L TMEM80 IFIH1 PLK1 PTK2 ACTN1 TRIM39 CCDC97 TECPR2 NOL4L TNS3 ACP6 DOCK8 WRAP73 GJC1 CNP FN3KRP MICOS13 MME E2F8 CDIP1 ADIG ACLY GRB7 ADAMTS2 DDR1 FERMT3 SIM2 RPL30 TMEM201 SYNCRIP HOOK3 NFE2L2 SENP5 FADS1 TCF4 PLCG2 MRPS25 LGALS1 PHTF2 INTS6 RALBP1 NCAM1 SLIT1 RBM26 DOC2A TTC39A GTSF1 NUMB WDR35 DSE ATF7 DNASE2 THAP12 CLIP1 ZNF549 GON4L KRT86 PRDM2 ANKMY1 SPIRE1 TRIP10 UNC5C CDCA5 SDHD CDC23 AKT2 GPR55 HPN SIGLEC10 C6orf132 C2 ESM1 SLC2A3 CHL1 GDF15 WAS ADAMTS12 FABP7 SHARPIN CAB39L CIRBP ABCA5 CGGBP1 MCM10 ZNF267 SOX10 COX10 NIPA1 ARHGAP28 STARD13 LAIR2 P2RX3 MSN HELB GMNN TMEM101 ARHGAP25 POPDC2 IL36R CHST11 ABLIM1 ROCK2 ARPC5 KISS1R PITPNC1 ABR PRICKLE1 PLPP1 L3MBTL1 CCR7 SLTM HELLS USP32 ADAR BABAM2 ENTREP3 MACF1 MBTPS2 CAST DLGAP5 NUP160 INTS4 MET VILL TOP1MT PTGER3 SEC31A F8 TSEN15 ANO8 CPEB4 SLC35A2 EP400 PHOSPHO1 CD84 VSTM2A TTC22 CCDC88A SNRPD3 ZMYND8 ALG13 IQCE SH2D3C FLT4 MTAP ACOT11 SUPT3H HTATIP2 TMEM63B ZNF616 ADD2 AURKB EPB41L1 ZNF621 MYBBP1A PLAUR TSC22D1 ASB5 MAGI1 ZNF280D SGO2 CDK14 XRCC3 MTRFR PFKFB4 ARMCX4 PTPN2 ZNF26 CYB5R2 MED26 CBLB TMPO AP1S3 FAM13B DHX8 KATNIP VAMP1 LACTB PRRX1 PLEKHJ1 ZNF599 NPR3 PTPRC C2orf68 MNMIP1 LCP2 UNK UNC5A RAPGEF5 GPR18 HPX KMT2D DAP3 LOXL2 STAG2 PVR KIAA0319L OXLD1 ACTN4 USP48 TDRD6 IRAK3 RNF220 DOK3 FNTA MPZL3 PXN RPS6KA1 CCDC34 RUMY3 GRAMD4 GLYATL1 SMARCA2 PHF20 ZFYVE28 SRPK2 FAM111A HEBP1 NAV2 ANAPC4 LAIR1 COL4A2 CYRIB DNASE1L1 ZFP14 SCAPER PBK DLST ELF1 EPB41 PLAGL1 NREP SCG2 SEC23B ARHGEF39 TMEM116 TBX5 NCAPH ATAD2 ZMYM6 COPB1 FAM124B BBOF1 TMED4 TBXAS1 ANKRD28 CABIN1 ADGRF3 IL16 CRAMP1 INKA2 PNPLA6 GDAP2 CAPRIN2 HGSNAT C12orf76 USP1 CDC25C ANKRD36B SOS2 TGM2 ELAVL2 SDCCAG8 KIF20A P4HA2 SIN3A NAAA CNOT9 SPIN3 COL1A1 ACSS2 NAGPA CNPY3 SOBP ADGRG1 NRP1 FNIP2 CD160 SPAG4 CENPE RAPGEF1 CNOT6L DNHD1 CLTA ZNF737 NFATC3 DNASE1 LYST ADCY7 CTNNBL1 RFFL PATZ1 MAPK10 OTUD7A QTRT2 EXD2 ING2 AICDA ST8SIA4 CNTNAP3 MARVELD2 ALDOA CSTPP1 TMEM37 MYO15B AVL9 DRC2 XPOT DOP1B SLC39A10 CYB561 REXO4 URGCP IL18R1 PALM DDX6 NUP155 ING5 USP22 WTIP ATP13A3 NFKB2 HOXA3 ESR1 PIP4K2B FAN1 MAPDA CHD7 BTN3A2 ARHGEF37 RECQL5 INTS8 PNCK GASK1B CERKL UBE2E3 ARK2C CORO1B BMP2K PTPRN HS2ST1 FOXP1 HUWE1 CES4A LIMK1 PSMB9 TULP4 LATS1 ADPGK IRAK4 SIDT2 PTPRS CDK13 IDUA ARFGAP2 SERPINB8 SPEF2 RERE FBXW11 MLLT10 BCAR1 LONP2 CARMIL2 DNAJB6 PDE5A ALS2 PLEKHA5 ZER1 MAP3K20 WASHC5 ADAT3 SLC6A4 NIPBL OTULIN LDLRAD4 CXADR AP1S2 HSF4 TGFBR3 GPATCH2 NEIL1 BBOX1 SLC44A2 MMP16 SAP25 STK4 PTBP3 EXD1 ZBTB3 ZSCAN25 DHX32 KDM5B SLC35B4 SLC37A2 KLF3 OTUD4 UBE2O TSPOAP1 PPP4R1 MTHFR TMTC3 TESMIN RBSN PLOD2 MTRF1 VTI1B KAZN MELK SLC22A23 COG6 ALG10B TTC19 PTPN7 ACAA2 CCDC127 DHRS2 DNM3 DYNC2LI1 PLLP MIA2 EMSY HSPA4L ABHD18 DUS3L ZEB1 HOXC6 POLR2H ATF5 LPIN1 TAX1BP1 RCAN2 GRIK3 NSD2 BTNL9 SLC17A4 ZNF28 C1GALT1 FAF2 PFDN1 RUNX1 SORBS1 OPLAH SLC2A1 ICA1 CREBBP PSAP KIF18B PIP4K2A SFMBT2 MYCL CD81 RIPOR1 ODAD4 CEP55 FAM13A

Column: 12276_2024_1289_MOESM5_ESM.xlsx-lihc_tumor-Unnamed_0
Genes (307): ABCA6 PDIA3 LTAP1 ENO3 ZNF735 NFS1 FBXO3 PRR14L MUC12 SPIDR SLC61A1 PIN1 UQCRB RAPGEF3 MCM9 MLXIPL ACOX2 SERPINA1 PFKFB2 STX8 DGUOK APOM CGREF1 RIPK2 CALCOCO1 DDX39B EIF4A1 PSG5 NDRG3 AHCTF1 KLC4 ACSM5 CKAP4 NPRL2 THYN1 RAN DHRS1 DHRS4 MTMR10 PGM2 MSR1 FUCA2 PCDHGA1 ANTKMT SYT10 F10 MORN4 TARS1 ABCD4 CBX5 CENPU PCSK7 NDUFV2 SEC14L2 SH2B1 PIH1D1 FAM13A ZNF526 DYNC2I2 KIDINS220 L3HYPDH ZDHHC18 PSMB3 PCBP2 IZUMO4 CFLAR NEK2 AFMID TPI1 HYDIN LMNA DNAJC12 METTL3 NECAB3 HSD3B7 HPS1 ZNF429 PHF19 DGCR8 SEPTIN8 MTMR3 TOR3A CPLX1 POLR2E CSNK2A2 GPSM2 UPP1 TEX30 BDP1 VAMP2 TBC1D17 DNAJB11 NT5C PTPN14 MAN2B2 ECHDC2 PPP3CB OPA3 SIAH1 BLOC1S1 ZNF322 ARRDC1 INTS2 UQCR10 BPGM RFNG ZNF814 CNN3 ABHD14B RPL27A EBPL MXD3 SP110 STRADA POU6F1 UCKL1 MPG SLC35A2 ZC4H2 LENG8 ELL GPRC5C MITD1 STK11IP THAP2 RPS27L PHYKPL SULT1A1 SDR39U1 EXD3 SERPINF1 ZBTB40 STOML2 YIPF6 MYO15B CSAD DHRS12 PEX13 SGSM3 ZNF169 VAX1 ASL TM9SF3 DGCR2 UCHL5 DHRS4L2 SRPRB SLC27A1 SH3PXD2B DHX29 KATNAL2 ERAP1 EIF6 PCGF3 MYL5 PTEN ACOT2 ESAM CEP104 METTL17 NR1I3 NDUFS3 VMA22 EDF1 AGFG1 PCNX2 IL11RA IGF1 LAMC1 ZNF865 MSL3 ZFR RPS7 NDUFB4 PIK3R3 REEP4 NUCLEOLIN DIXDC1 H2AZ2 MXRA7 LCAT ANKRD29 HGF NDRG2 PRODH2 BMP1 RPL37 CCDC88A TOP3B PIGQ FBLN1 ADHFE1 SLC35B1 ZNF446 ALG11 TIMM21 RANGRF CEP250 CFAP221 DCBLD1 PRRG1 DECR2 ZNHIT3 ATP13A3 DGKQ ZNF536 CCNC SRSF10 HNRNPA2B1 MTCL2 PLPP5 SMCO4 PRLR PHB1 ASPH GEMIN6 EDARADD TRDN PHF12 ATP6V0B NCAPG CKS1B CNOT3 RHOBTB2 MPI MRPL4 ADNP ERRFI1 ZNF197 TIMMDC1 PDCD2 ANTXR1 C5orf46 DNPH1 NOP56 NUDT1 COQ4 HIBCH MKS1 SLC39A13 ZNF677 ABCC3 ABCG5 SPG7 TOP2A TMEM79 PYCR3 PDIK1L SLC44A1 NDUFA9 SELENOK FLT1 AHNAK HRAS ABCC6 NFATC4 ETV4 ZDHHC8 NXPH3 CFAP46 MAT2B SMN1 HRH1 PXMP2 ATP8B3 ACSF2 CYCS LPIN3 TRIM65 AFAP1 PHF14 METTL26 CLEC4M COIL ARHGAP45 CCDC150 TRIOBP ZNF396 HYAL3 HOXB8 WDR11 FARP2 HGD DFFB FLAD1 TNFRSF10C DDX54 METTL25B CAV1 ATL3 USP4 FOXP4 MRPL43 RCOR1 ABLIM2 RASSF7 CDADC1 MRPL20 BSDC1 CCS BAD PABPN1 OCEL1 ZNF518A SCGN ATP5MF MEIS2

Column: 12276_2024_1289_MOESM5_ESM.xlsx-lihc_normal-Unnamed_0
Genes (286): TUBB3 CHID1 RTL10 PEAK1 LDHB CAPN11 ACTL6B NAV2 TMEM87A EEF1AKMT3 ZNF226 PLAUR SYNGAP1 ECE2 STAC2 ODF2 ZNF529 SYCE2 ORMDL3 GABRB1 RADIL FAM124B AKAP7 CDC25C CRYBA2 RAD54B CD320 CP CLMN APC2 ING5 SLC7A11 PTMA COG8 FAM107B NSD2 ARHGEF5 AP2B1 POM121 GLG1 MAD1L1 DNAH8 PARD3 SPOP RARB YBX1 PPID NRDE2 SEC62 FANCA FBXO31 RNF220 HAGHL PFDN4 CFAP20DC SI OTX2 POLR1E PPP5C PWWP2A ADAMTS2 COX10 METRN DCTN5 ATP6V0D2 DEGS1 CYB5R3 RLN3 TMEM120B NEIL3 ADGRL2 KLK3 NF2 UMPS TRAK1 GOLGA4 CSPG5 BUB1 EBF2 NXPH4 NFATC3 SLC9B2 RBFOX2 HAAO SEC61A2 CAPN5 CDC45 RNF130 DEPDC1 SKA3 ORC6 PECAM1 ANXA2 ZNF611 SCHIP1 ADNP2 SYS1 ENTPD5 PSKH1 BPIFB6 KRAS NANS C5orf34 FIBCD1 AGAP1 QSER1 TP73 POTEF OTX1 DMAC2L RUMY3 PLEKHH1 KIF20B ATCAY CELF1 KANK1 ARMC6 TCF3 ING2 MTFR2 SLC1A6 ZNF670 GADL1 EXOC6B IFT22 PCBP4 FIS1 EPB41L5 ADGRB2 DNM2 MLEC TXNL4A NEDD4L CKAP2L SIAH2 SCG5 ARHGAP21 TOMM20L EDN3 CRYBG2 MAGEA2B ANLN PIEZO2 RAD54L FATE1 MELK RGMA HTR3B CEACAM1 NEU3 DUSP16 ADAMDEC1 NCBP2 DGKD CHRNB1 RAD18 CCDC126 ASCC2 AMY2B CIB3 MND1 FOXK1 PIK3R1 SLC35B4 FAM186A SRPK1 KCNH5 RGL2 COXFA4L3 TSGA10IP GET1 AKTIP TMEM53 HGSNAT UNC13C SSU72 ATP6V1B2 TSPY2 DLX1 SULT1A4 KCNN1 DLGAP4 KRT77 GRIA2 LHFPL3 IFI16 KLF13 GRM4 DLGAP5 RBPJL GRIA4 GRAMD2A SNRPB EME1 TBC1D16 DIAPH3 HSF2BP TTC14 DNM3 VSIG1 BCAT1 INPP5J MGAT3 SCG2 NKX2-5 COL6A2 NBPF26 CACNA1B GEMIN4 MS4A7 SIX4 EXO1 PBK ATP8A2 CHDH ARK2C BABAM2 NUF2 CNTLN KIF22 FAM81A CENPA RUMY1 CLN8 PRRG3 BLM IFITM3 C2 PGPEP1 COL9A1 HADHB GFER G3BP2 RBL2 DNMT3A RPS6KA3 PRKAR1A CNOT6L CRYL1 PRKAB1 TM2D3 CTDSP2 NCAPD3 OBP2A EIF4G3 ANKLE1 C19orf53 NAV3 ATF5 GPR19 HJURP PITX1 PLK1 SAXO6 ST3GAL1 IL6R COL4A2 ZNF26 ACTA2 PIGZ SNRPA1 LPL CDKN3 NDUFB3 ARHGAP35 CAGE1 FN3KRP TJP1 PPP2R2D SLC35G1 VPS13A ZBTB32 FN1 IRX5 SOX10 CYB5A TRAIP CACNB4 TTK MRPS25 CFAP57 SRRM3 CEP290 BUB1B MYBPC1 SCARB2

Column: 12276_2024_1289_MOESM5_ESM.xlsx-luad_tumor-Unnamed_0
Genes (543): TSEN34 KRR1 RTRAF SGMS1 GABRA1 RASSF7 ITSN1 THOC3 HPS1 CD47 MAPKAP1 NIPAL3 NPIPA1 VPS35 PDE4DIP STAT1 PTPN4 COQ4 APH1B PPP1R15A FPGT-TNNI3K NDRG2 TOP3B CELA2B CFLAR MCM3 TPGS2 DTNA MBLAC2 CD24 MLLT6 NGEF KIAA1328 CALML4 MFN1 RUNX2 SSR3 SPIDR PREP CRACDL ITGA7 NCAPH2 UBE2B CSNK2A1 GRIN2B OSMR SCAF11 ZC3H18 FARP2 CLIC5 VIPR1 MTMR1 PCBP2 HPGD METTL26 CD99L2 EPB41L4B DNPH1 SCGN NUP58 TCAIM ARHGEF17 RBPMS PDE5A ABCC4 PCGF3 PCDHGA5 NDRG4 SYNJ2BP-COX16 MRPL11 TMEM107 CCDC186 METTL8 NUDT21 ISCU CARD14 IFT20 TMEM125 SLC44A2 ZBTB25 FARP1 ZNF655 DYM TBC1D2B TMEM255B FEZ1 CFAP221 RBCK1 MKLN1 UBE2J2 EEF2KMT PCDHGA7 MAN2B2 LAGE3 ANP32A PCDHGA6 FAM20A SLC16A14 HBG1 ANKRD9 NNT PRKCE PPP1R3A ZNF365 TMEM165 PIGF PDLIM5 TTLL10 MDGA1 FKBP7 SRD5A1 PSME3IP1 SPATA7 KCNH5 DIAPH2 SLC25A12 UNKL ZNRF1 ROR1 SUMF2 BPTF OAS1 ISCA2 RGL3 CD96 BCL7C HAUS3 ELOVL5 HIGD1B SNX5 MAX ALS2CL DENND3 TBC1D8B CEP68 AK9 VWA8 RTKN2 FMN1 TMED5 UPP1 FKBP15 LPA MORN1 BAIAP2 REEP5 RUVBL2 TUSC3 STK11IP GTF2IRD2 STRBP GLS STX16 CROT NDUFC2 RAB6B ZNF473 BRAF UQCR10 LRRC23 SETD5 ZNF396 COBL PLRG1 PNPLA4 LGI1 FLT1 VAMP2 PLEKHM3 RIPK2 KLC1 ERCC1 IL18BP ABHD14A SIDT2 U2SURP CD44 C12orf76 MSRB2 CD38 GLIPR1L2 PPFIA1 SNURF NPHP1 AGK NAT14 FAM162A SLC35A2 ARHGEF9 VRK3 SPEF2 JPT1 SAP18 SLC35A5 LGSN NECAB3 CEP250 PIGK ABLIM2 RBFOX2 PCDH7 EVL MTMR10 MTA3 SPAG16 POLR1C DEF8 SPRED2 ITGB4 SPARC SYTL4 CYB561 EIF4E2 ADIRF ZNHIT3 BLOC1S1 ABI2 PLEKHG4B EIF2S1 EIF2B2 CDK2AP2 CDKL5 LRRFIP1 OCEL1 CPT1B EFCAB5 RNASEL PABPN1 NRG1 CCNL2 SCARA3 NFATC4 OBP2B MTAP ZC3H8 LCORL GDAP2 P4HA3 APOL3 CHD6 SLC35E4 MECP2 ZNF251 LIPT1 NCAPG IL17RE MTHFD1 MCTP2 ME2 SEPTIN8 LIMK2 OSCP1 PRDM11 CREB1 HACD1 MTREX PXMP4 ASB1 EFHC1 PDS5B TBC1D17 HSPA4 SRP19 FOXK2 PRKCA C9orf85 ZNF528 PDIA3 FBXL22 OLFM2 IL11RA SNAP29 CCDC157 FBP1 MBOAT2 NT5DC1 ELP3 PIGQ CFDP1 PRTFDC1 HPS4 MAT2A MZT2B TRIM2 RGS1 NIN TNFRSF10C KLC4 NRP1 E2F6 PLA2G4F RECQL4 RMP64 WLS VAPB ZHX3 NT5C CLEC2D PLPP5 ZNF710 EIF4A2 NSFL1C CCNDBP1 KIAA1217 CEP104 SRSF6 RFC3 INTU HGF AP1S2 PARD3 DNAAF8 RIOK2 SLC29A2 FBXO31 H3-3B ZBTB8A CGREF1 BNIP2 RAVER2 KICS2 CCDC88B C5orf46 L3HYPDH ELAVL1 SYNPO ANKRD40 EOLA2 ZMYM5 ZDHHC18 KIAA0513 FAM50A KALRN CCDC9 ARHGEF3 H2BC18 SESTD1 THG1L MBD5 SMCO4 UBE2K FHAD1 DYNC2I2 PSIP1 CHRNA4 EXOC7 ECHDC1 MRPS14 CCDC150 H2BC15 SUPT16H NR2C1 PCNX1 DIXDC1 DNAJB11 CCDC88A RAPGEF3 UQCRB CCDC40 ANKRD29 KHDC4 CENPC DTX3 CLDND2 LAMP2 TK2 TERF2IP ARSB MROH1 PSMD12 NINJ2 ANKDD1A CSMD2 UMPS WDR90 SLC44A1 CCDC24 WDR62 YIPF4 SNX24 NKAIN3 PCLAF CALCOCO1 PABPC1L MRPL37 STK3 RBM17 ASAP3 RPGRIP1L CALM1 VEPH1 MCEE KLHL29 GGT1 RIPK3 DENND1A SP100 XRRA1 ZBTB45 PSMD9 MXD3 ICMT F8 FKBP10 SLC7A7 USE1 CEP43 SH2B1 STXBP2 STX3 ARL1 LANCL2 B4GALT1 RAD1 ZC3HAV1 ADAMTS18 OBSL1 NREP SLC2A13 FAM120C BBS7 ANK3 PPP2R5C KLF3 H2AZ2 ZDHHC3 ZNF677 GSTM3 RABEP1 POMT2 STARD5 PTEN AP4S1 SLC9B2 CSTPP1 VCF2 MAD2L1 FRMD5 KAZN PRDM2 CFAP68 PPM1M PPP3CB SUB1 ARAP1 NFIA HEBP2 PTK2 ARK2N CDADC1 ABCA3 PPIE SLC12A1 TP53RK ACSM2B ANTXR1 NMD3 CSNK1E ZNF318 DBF4B ZFR PCDHGA2 TM9SF1 NTPCR AQR SBF2 CMC2 BCAM PDXK KLHL42 NOP56 EEF1E1 EXD3 GEMIN6 FAM187A MAP3K12 ATP6V1D FCHSD1 PHF19 NIT1 ATP2A2 RAB28 SLC39A8 BBS9 VAX1 SLC25A16 DYNLRB1 MCMDC2 MRPS17 MEIS2 CEACAM1 MRPL43 TBC1D7 CCZ1B ESS2 DNAJC18 SLC6A9 MTCH2 TCEA2 TXNL1 DDX46 RBBP4 CIAO2A TNS3 IFT25 BICD1 PIK3C3 AGAP1 ACOT11 TAX1BP1 TMEM8B CCDC148 C2CD2L PSG5 LFNG CENPU POLR2E SYNCRIP KHNYN KIAA0586 DNAI4 RNASEH2B IFT88 ZDHHC8 PSMF1 ATP11B INPP4B JMJD6 EIF2B3 MPND COMMD5 ABHD14B TSC22D1 KIF16B FBXO42 MYO15B ARPC4-TTLL3 DIPK2B DCTD TMPO TIA1 PACS1 CAMTA1

Column: 12276_2024_1289_MOESM5_ESM.xlsx-luad_normal-Unnamed_0
Genes (271): EPPIN KLHL28 GREM1 EBAG9 COQ5 VWA1 MSANTD3 TBC1D2 SEC11A CDK5RAP3 SCEL WDR5 XKRX DHRS2 PPP1R12A ADCY7 DNM3 CYP27B1 IRF7 DPEP1 RLN3 RPUSD3 MVD COL5A1 TMEM184B DENND4B MVB12B NSD2 CLK1 KLF13 PREB RUMY1 ITPKC NKX2-1 POLR2H CRABP1 ACSBG1 FANCA MND1 PITPNC1 CACNA1E SPECC1 SHROOM1 TMPRSS11D CD19 PFKFB4 PLAU REC8 ABCA12 MYLK PRMT2IP TMEM201 RPL3L BANF2 PTDSS2 AGAP3 SPP2 WIZ SUPT3H GPER1 DNMT3A SNRPA1 RNMT THUMPD1 SDCCAG8 BEST1 BABAM2 SUPT5H SRGAP2 KIF21A PLEKHA1 LYPD8 ANLN COL11A1 FIS1 ST6GALNAC4 CCNB2 SLC25A13 SMARCE1 NKAIN1 CLASP2 CYB5R3 CCL7 CHEK1 ARHGAP21 MRM3 TMEM43 KIAA0930 SPATA24 PSEN2 PRAME MOXD1 MT1G MYO5A CDCA5 HPN PCNP CCNE2 COL12A1 CENPA PPEF1 LNX1 NIF3L1 CFH RGL2 NETO1 NT5C2 PRKCZ NIPSNAP2 MT1M PBK CDK1 KANK1 CAD HOXD12 PEX19 DDX50 MFN2 ADAMTS2 IL22RA2 CPN1 GIMAP6 SNRPD3 STIM1 PLLP JSRP1 SSU72 RFFL MCAT ZNG1E WDR88 CXADR MTERF3 SYNPR DNM2 PAFAH1B3 TMEM263 PCBP4 PFDN4 LTBP1 MSN TMED4 PTAR1 FDPS VRK2 EFEMP2 TIMP1 PITX1 GRB7 SAMD9L SDC1 PAX5 ARHGEF2 KIF22 HTR3A TACC2 IFT27 TLX1 PTS MRPL10 PARVB EME1 CDCP1 BAZ2B EPB41L2 FBLN5 RAPGEF5 SMAP2 SETMAR NTM FERMT1 ADAMDEC1 COL6A2 KISS1R DLL3 CYB5R2 ORC6 FADS6 GEMIN4 MMP13 CRYBA2 PUM1 GABRA4 STPG3 COL16A1 TEAD3 SLC19A1 CDC25C ERCC2 NR2C2AP EEF1AKMT3 NKAIN4 MGAT3 E2F7 POLR3D PTPN2 STEAP2 DNAJC19 APOA2 USP32 CD9 GUCA1A PAK4 LCA5 NCBP1 ONECUT1 KCTD21 CHRNB4 CYB5A COPS7A DNAH8 OSBPL9 OARD1 CDH18 CAPZB EMC8 DHX30 DAZAP2 NECTIN1 NUP155 SLC38A5 BCS1L COX7B2 MMP14 RCAN2 DNAJC14 VGLL4 NFATC2 PLS3 ANKRD18A MB SPATS2 ZBTB7C SNX22 ACP3 EPS8L3 SLC25A25 SP140 GYPE LIMS1 AKAP7 MYBBP1A CRELD2 PHLDB1 PRSS3 TEAD4 PDGFA TMEM64 PIGL RALB AHCYL2 FAM156A GGT6 PITX2 CA9 PTMA OSM MCM10 SPRY4 CDC45 KNL1 SMARCC2 RAB26 STIL SERPINA1 SREBF1 RAD54L ADAMTS12 DLX5 LAMC2 TMEM116

Column: 12276_2024_1289_MOESM5_ESM.xlsx-lusc_tumor-Unnamed_0
Genes (1023): GTF2IRD2B DENND1A N4BP2L1 CLIC5 BBS9 MCM3 MAT2A LYRM9 PTPN23 L3HYPDH RAD51 BRSK2 SLC35A2 POMT2 NDUFC2 MRS2 ANP32A TSPAN31 ACOT11 CEP78 GTF2A2 MTAP DIMT1 ZBTB8A RPL26 PPP1R12B KLHL42 ALS2CL VEGFA TRIM59 MDGA1 UQCR10 PLEKHG6 ASB1 INIP FEZ2 TCEA2 MED12 CAPRIN1 ASZ1 SUB1 SCAF11 MCTP2 FBXO3 LANCL2 TMEM179B TM2D3 LMO7 SPTLC1 TPGS2 RBM28 GALC KLF8 AIMP1 NDUFS4 ME2 SETD5 MBD2 NOL4L PSME4 SLC13A3 SP100 KMT5B LARGE1 STIM2 MAST1 PDLIM5 KLF7 SNX24 GLS MFAP3L SEPTIN8 PDE5A GTPBP2 ABCA3 USP40 SLC7A6OS FAM13A DNAAF8 CHCHD7 OCEL1 CDH26 ANXA8 RNF4 ISCU EFCAB10 AP1G2 SGMS1 CCDC9 ANKRD9 FARP1 NDUFB9 TAX1BP1 HOOK1 PRXL2B GEMIN6 THAP2 CLCC1 EPS15L1 GTF2H1 VTI1B RSL1D1 HACD1 MLIP CEACAM1 USP31 SULT1A4 FMN1 RPL31 NUDT1 FBLN1 NMD3 PARP8 PTPRJ DPY19L4 SLC35D2 SNX5 PDHA1 RASSF8 TTC23L STRBP RPS29 JPT1 PPP1R15A RPGR ATP6V1D RALA METTL8 NPC1 ABITRAM CDCA3 TNC KRR1 RWDD1 CALML4 CREB1 DNAJB11 TANGO2 QDPR PLD1 PPP4C C1GALT1 CIRSR MECP2 ELMO1 MEAF6 CHTF8 RNF135 BAIAP2 HMGCLL1 ELP6 YIPF4 COX15 POLK ITGA6 MCEE CCDC88A UBE2B SMCO4 MLLT6 SCRIB PTCHD4 GPN2 TSPY1 RUVBL2 PAFAH1B1 IL11RA TBCEL CCZ1B MRPL37 ACSM2A YARS2 SLC35A5 CCDC39 ZFYVE28 CDH3 SH2B1 CD47 PCDH7 GDAP2 POLR1C DOLPP1 NECAB3 SCLT1 GOLGB1 ACAD11 ATP11C RPL15 OSMR FAM177A1 RHOC S100PBP NIT1 PGAP2 ZNF462 SELENOV CAMKMT ARFGAP1 ATRX VWA5A AK7 H2BC18 SLC25A12 SLC22A23 UNK FLCN METTL26 CUTC GTPBP10 AAGAB FUNDC2 TCEANC2 FAABTP BCL2L2 TOP3B TNS1 BCL7C ADIRF CHMP2A KLC4 CHM TIMM50 TYW5 UBE2K FSHR ARAP1 DGUOK ZNF318 MKLN1 DLG1 PSMD12 ACSM2B CELF1 EPB41L5 CFAP61 CLPX TTLL10 CREM ING4 H2AZ2 KIAA0513 PTEN SEC61A2 ZC3H10 SSH2 TSN USP33 ATPAF1 KLC1 CHD6 ECHDC2 KLHL29 WWP2 GPNMB FAM162A MRPS14 ARHGAP26 PMPCB SPARC MAX ZNF19 CFLAR CFAP54 ACOT2 EEFSEC GRAMD1A HSBP1 ASPSCR1 DHRS12 MSR1 MFN1 GRIN2B TUBGCP3 AQR PHLDB2 GPATCH2 ZDHHC18 GNL2 ATP11B USP3 ABCD3 LINS1 ELP3 NRP1 COMMD2 CDKL5 ATAT1 BUD23 SPAG17 STAT1 FBXO42 CCDC7 BICD1 CALCOCO1 SLC44A2 MLEC SGCB PCDHGA5 HIBCH RPL3 LY6K NF2 RTRAF PSME3IP1 CDK18 FBN1 WEE1 BDH1 ERCC1 SIM2 DCTN5 LGSN PRSS21 PCMTD1 HID1 XRCC3 ARHGEF9 PCNX1 PLA2G4F TDP1 PLIN2 FNBP1 LIG3 EEF1E1 CENPU CD99L2 ICMT ELK4 NAT14 ANTKMT C9orf85 FEZ1 CEP95 DGKE ARL1 MTA3 CSNK2A1 PTP4A2 DAPL1 RABL3 RPL30 PPM1A CNOT7 PLPP5 GTF2IRD2 EFHC1 PXMP4 PLEKHG2 HYAL2 C12orf76 BET1 TMEM237 EOLA1 TAF8 DCN DST SNAP29 NSL1 H3-3B GLYR1 NPIPA1 BOC FKBP7 PTK6 ATG5 NFIA PFDN6 MAPK8 MED31 MCMDC2 SAP18 CEP250 MYO1B WDR35 WDR26 DNPH1 FAM20A HEBP2 WDR93 BMP1 VRK3 RIOK2 TDRKH TBC1D8B MYO5C ASXL1 CCDC17 GGT1 USP7 LTAP1 LZIC SENP2 NEK11 TP53RK ATP2A2 FTCDNL1 DTX3 MAN2B2 SUMF2 FBXL22 ELOC PLCB1 CEP104 ERO1A SMIM8 PCDHGA2 WDR90 CAPN1 ANKRD42 NDRG2 ZCCHC2 CAV2 ESPN TMPO DNAJC10 LAGE3 CNOT6L PCGF3 VEPH1 KLHL17 ING3 LCA5L FPGT-TNNI3K FAM187A EPB41L4B CAMTA1 HEATR5A OSBP2 SLC25A16 PDS5B RNF141 CENPF SPINK5 EMP3 RPGRIP1L RETSAT BRI3 WDR62 PARP11 SREK1IP1 NCAPH2 RAD50 NUP37 NSFL1C PDE4D PCMTD2 NTPCR GARNL3 ANKRD36C TBC1D7 FUZ NIT2 SESTD1 EIF5A2 SYNJ2BP-COX16 ABHD17A PABPC1L KDM5C TMEM245 NAV2 ZNF251 BCAS4 SRP19 MRPS23 LRRC28 CTSC HECTD4 NINJ2 DIPK2B TSC1 PCDH1 NADK TRIM65 HPGD CELA2B NPEPPS PIGK ZNF76 KLF3 LIMK2 ULK4 STARD5 SSR3 CIAO2A AK2 NCAPG ZNF525 BTF3L4 LRRC23 SIK3 USP4 NPHP1 ZDHHC3 STPG1 IP6K2 KARS1 TUBGCP4 FOXK1 AP1M1 FBXO31 PDE4DIP RIPOR1 PKP3 YIPF3 TMEM165 DEF8 ARHGEF3 SLC16A14 RFESD SYNE3 EIF4E2 SLC37A2 LSM5 CCNDBP1 CSMD2 OAS1 ADGRG1 SPAG16 RBM4B APH1B COL28A1 CEP89 SLC49A4 CROT SLC6A9 SSBP1 REEP5 ARL6 ZNF169 SLC39A8 RBCK1 RAB6B VCF2 GRINA OBSL1 LGALS8 AKNAD1 EIF4A2 COPB2 SDHAF3 RAC3 IFT88 PIK3C3 PCLAF NUDT21 KPNA1 SGF29 B4GALT1 BRF1 PPP2R5C PARD3 ELAVL1 SLCO1A2 MED17 PSMD5 NDUFB5 PPP2R1B NDUFS8 CPSF6 TXNL1 NDUFA9 MEIS2 EHHADH CFAP68 AGK RASAL2 RABEP1 SCD5 CDH16 HPS1 ZNF599 ARL6IP4 KICS2 COQ4 NPSR1 SETBP1 FBXW2 POLI METTL21A SUPT16H OBP2B NFATC4 GSTM3 ARPC4-TTLL3 TERF2IP ZHX3 TCIRG1 GATAD2A SYNPO HSD17B1 UQCRB SLIRP ACP1 MTCH2 KCNQ5 CD96 NFASC BCL2L1 SCO2 PHF19 DCDC1 NRDE2 MAN2A2 SLC5A12 HSPA4 DYNC2I2 LYSMD4 FCER1G KAZN DNAH14 EXD3 ZNF219 SHOC1 CYB561 ZNHIT3 SLC9B2 CENPC CCDC150 MBD5 GTF2I SP110 SPTLC2 TMTC2 OAZ1 PIGX UBE2J2 XRN1 CRBN ANTXR1 MPI NIPAL3 FHAD1 RBBP4 PPM1M ITGB4 COMMD5 MARVELD3 TMEM41B VMA22 MXD3 SPTBN4 SLC44A1 FRAS1 ZNF578 ZNF397 GABRG2 DNAH7 KNOP1 NBPF14 DTYMK BEAN1 MAPKAP1 RBM17 MED28 CLDND2 TSC22D1 MMRN2 BLOC1S1 SCGN POLR2E EFCAB6 CARD14 CEP68 ABCD1 TYK2 TCERG1 NDE1 RNASEL AKAP6 ARSB NOP56 C18orf32 ARHGEF1 DDX31 TRIM4 AP4S1 SOCS2 CAMK2D MAPKAPK2 HDGFL3 LCAT SBF2 VAMP2 PLA2G2D SCRN3 LRCH4 CCNL2 PDLIM7 PCDHGA6 ERI2 RAVER2 U2SURP PTPN13 CCDC60 NPC2 PFKFB2 TSEN34 SDHD TANK DIP2A VAPB CDS2 SLC35F5 DIXDC1 PTCH2 ZC3H8 ITSN1 IL17D NDUFAF2 PSD4 MKKS PTK2 KIF9 ABCF2 NAPG FLT1 MBOAT2 RFC3 LEKR1 RBPMS OSCP1 MRPS17 SLC35E1 CYFIP1 SHROOM2 CDKN2A FILIP1L C5orf46 DYM MIA3 ZDHHC6 HAUS3 TUSC3 HYDIN DHX36 LZTFL1 ZNF428 CYLD MRPL11 FIG4 PPP3CB COBL CDH23 CENPT ABHD14A SLC4A11 FAM120C SLC35G1 SPIDR FAM234A TMED5 STAG1 ZNRF1 ITGA7 JADE1 PSAP PRDM11 WNT2 ELOVL5 NRG1 ABLIM2 LARP6 EOLA2 PSMG4 UPP1 PPIE TK2 EIF2S1 ZFYVE21 TOR2A IFT25 DOCK5 STXBP2 ZNF527 PNPLA4 PIBF1 PRRG1 NT5DC1 CCDC148 CENPS-CORT KLC3 RETREG2 PEX13 YAE1 CENPM GLIPR1L2 SPTB AK9 GRM7 THYN1 SRSF6 ERI3 TXNDC17 DNAJC18 SAV1 TBC1D2B ZNF7 THADA ABHD14B E2F6 TARBP2 TMEM248 WDR83 SOS2 DCTD JMJD6 GYPB PLEKHG4B SEC24A ST8SIA1 DYNLRB1 DGKH ARMC8 AIP ISY1 PPFIBP1 KIAA0586 HAUS4 PSMF1 MON2 ARK2C CHAF1A ANKRD29 CENPI LONP2 CRACR2A DDR1 HGF SMC1A IDH2 RASSF7 CYP4F3 TMEM177 PAFAH1B2 DRAP1 KRABD3 LSM14B SPEF2 MRPS11 RTKN2 TUBB6 VIPR1 ARMC2 TSPAN9 ZNF414 PASK RPS24 CCDC40 NREP TTC17 OLFM2 ZNF451 GNAI2 BEND6 MED14 MARCHF7 DNAJC17 TTLL7 KCNMB3 SERPINB8 OXR1 HPS4 ANKRD65 RUVBL1 TMEM107 SIN3B CCDC157 ZNF528 LIPE CCNYL1 DENND3 FOXK2 LARS1 PREP FAHD1 NIN RIPK2 MSI2 RNF175 ATG12 RYR1 RMP64 TLCD4-RWDD3 GPAA1 DROSHA NEMP2 ISCA2 PTPMT1 F8 MTMR10 TCAIM ANXA2 PSIP1 PRKCE CNGB3 CEP43 KALRN COL10A1 MYO15B C4orf36 PFAS IL17RE MFSD11 DNAI4 CD38 IL5RA ANKDD1A AGAP1 ANK3 ESAM WDR73 WDR54 CTBS TUT7 PCSK7 CALM1 PPFIA1 BPNT2 DNASE1L3 PHF7 ADHFE1 FARP2 NDEL1 SLC39A13 ORC4 PPFIBP2 CAMK1D MTREX UNKL MCM9 GABPB1 EXOC7 KIAA1328 STX3 MAP3K13 ZRANB3 ATP5MF RBM4 HRAS MTHFD1 CUL4A RHOF TRMT5 ABI2 ECHDC1 TEX261 ZPR1 PARP6 MORN1 MTMR1 CFL2 USP45 CLDND1 OBSCN NR2C1 CCDC24 L3MBTL1 WLS BRIP1 RAD1 LAMP2 UGT1A1 ZNF365 TEP1 MROH1 MPND FAN1 RNASEH2B DENND5B ZDHHC8 MTFR1 KIAA1191 PSPC1 TBC1D17 SLC12A5 TMEM120A SNURF KIAA1217 TNFSF10 PIGF DTNA CD24 SLC61A1 PHB1 CYP20A1 AHSP GRK3 PCGF2 LRRFIP1 DNAJA2 ZMYM5 MED8 BCAM BBS7 MXRA7 WDR27 RPL23A AP1S2 RMDN1 SP140L RASGRP2 METTL2B MS4A18 RPUSD4 INTU RLIG1 MAD2L1 HIF1AN BCL7B SERF1B SRD5A1 THOC3 BRAF SPC24 TP53BP1 RBFOX2 ZNF710 AMOTL1 C2CD2L VWA8 EIF2B2 VPS35 ADH5

Column: 12276_2024_1289_MOESM5_ESM.xlsx-lusc_normal-Unnamed_0
Genes (566): LRRC32 BEST1 NT5C2 DHX30 LCA5 ENTPD3 COL5A1 CERS3 TMED4 KLHL28 SNRPD3 POMT1 ING2 GNB1L CIBAR2 PHF10 MCM7 NBL1 ANLN PPARD CPNE5 P4HA2 PDGFA CLK1 SLC2A2 CYGB SYNPR NUDT7 PRAME NTAN1 PFDN4 KISS1R RPL3L SRRM3 PIK3R1 MITF OSM SLC25A35 OTOG PLEKHA2 SNX31 SLCO4A1 TACC2 PTPRS SH3BP4 THBS1 NCBP2 CHRFAM7A P4HTM SPATA24 TMPRSS11D ERMP1 RCAN2 SEMA4F VWA1 SPRY4 MBNL1 EPB41L2 PLCZ1 TEDC1 TEAD4 KCNK16 FIZ1 CCDC77 MRPL2 ISM2 RPS6KB2 NHLRC3 PIMREG RALB FKBP4 HNRNPDL FAM13B ANO8 HS2ST1 EGFL7 OR51E1 SYNGAP1 NETO1 CYB561A3 MS4A4E PTP4A3 RNMT PSD3 CCL2 KIRREL2 CAGE1 IFT27 LYST EMC8 MND1 IRX4 GOLGA2 LAMTOR4 EIF3B RAD54B PPP6R1 HIPK3 NIF3L1 DNM2 SH2D3C C9orf72 DNAJC19 CDCP1 DDIAS CXCL8 AMOTL2 CIT UGT1A7 CHPF RFXANK PTGFR KIF15 TMEM43 NCAPD3 SOX6 GJC1 ARHGAP45 PRMT2IP ATP1B3 ESRP1 SERF2 TGFBR3 NEDD4L CCNB2 CTNNB1 BLVRA SERPINB7 PLSCR1 PHLDB1 BABAM2 MMP10 LY6E FOXL2NB FBXW11 USH1G DAB2IP SLC38A5 ST8SIA2 DRG1 AKAP13 NR1H2 FGR DHTKD1 FIS1 SLC40A1 BZW2 MFN2 CCND3 MRPL10 FDPS MMP14 PTPN2 ZDHHC19 CKAP2L SI TMEM64 KREMEN1 TOP1MT CFAP251 DLGAP4 CTHRC1 CDC123 CDC50A BCS1L POLR3D GPR78 GABRR1 PFKFB4 MID2 CCDC51 SPRR3 ADIPOR1 SP140 SH3KBP1 PLOD2 SNX22 ATAD2B CD82 REC8 LAS1L GSTO1 CYB5A ATF5 PRDM8 CDH5 MPDU1 DLL3 POLR2H LRRC69 IRF3 SLC25A13 CNOT12 CD81 BORCS8-MEF2B TMEM106C KIF22 MGAT3 PIGL DLX1 CAPZB SH3GL1 MSN KANK1 TMEM53 SNCAIP ESCO1 ESD THUMPD1 GHRHR CIAPIN1 RSRP1 DEPDC1 COL6A2 CA9 SLC15A2 PLEC TMEM270 SSU72 CRYBB3 PPP1R27 SLC30A3 HARS1 PBK MCAT SLC16A11 GPER1 POLR2I SCML1 PAFAH1B3 DDX50 TAOK3 UGP2 KIAA0930 LIMS1 GNGT1 CFH CYP2W1 PTS ZNF695 MYBBP1A NIPSNAP2 BCLAF1 IL12RB1 ACOT7 SERPINA3 TTBK1 BCL9L IL22RA2 MT1X LAMC2 UBE3D DHRS2 TCOF1 PARVB USP32 OSBPL9 CNGB1 COL4A1 CMSS1 PDSS2 GGT5 ERCC2 MYLK WDR5 SLC25A25 ARAP2 CHEK1 CARHSP1 GUCA1C BOLL WIZ GIMAP6 ZMIZ1 CENPV PITX2 SLC39A2 ORC6 CCDC92 HOXD12 IL36RN NHP2 CYTH1 PNPLA5 RNF181 CEACAM19 CEACAM5 KLF6 MVB12B ATP8B1 TRMO SAMD9L COL12A1 DECR1 VAMP1 COPS5 SPP2 GTF2E2 CFC1 RAPGEF6 ADGRL2 SLA PLLP DRAM1 EIF3I TRIM13 PRICKLE2 CXCL16 SPZ1 SERPINB4 BCAS3 EIF3J CAPN12 RNF146 RGL2 TP53I13 C1orf159 TIMP1 AMY2B COPS7A MAGEA4 SEC22B ORMDL3 PROC DNAJC14 MTFR2 ITPRIP KIF1C EEF1A1 FAM47E-STBD1 SPECC1 IRF7 ZNF444 SRGAP2 SSRP1 SCEL MYB GEMIN4 NKAIN1 PRICKLE1 ANGPTL4 TMEM201 SEC11A RBBP8 SLC20A2 EHBP1L1 NTM SH2B2 RADIL SPOP TMEM126B AKNA ARHGEF2 INTS8 POM121 ABCC5 ABTB3 ODAPH CAD MRGPRX3 TRIM16 SLC6A15 DUSP22 KLF13 RBL2 KDELR1 WASHC3 DQX1 MED24 CA14 KCNAB2 STIM1 APBA2 ARPC1B ZNF580 DLX2 PUM1 MELK GRAMD2B KLK9 PITPNC1 LYPD8 CYB5R3 CLCN7 RRM2 MARCHF8 AFAP1L2 EEF1AKMT3 PXN SMAP2 CIZ1 PTDSS2 ADGRB2 NDUFAF1 RAPGEF5 YIF1B RCN2 TINF2 PAK6 IGSF8 SORT1 INTS15 ARHGEF19 QNG1 PTMA LNX1 CLEC2L MTERF3 CENPA MT1M ACSBG1 DRC2 MYO6 GORASP1 NSD2 CRB3 CCDC59 BEST2 TTN SNX30 IFI30 MT2A ADAMTS2 SVIL SEPTIN9 AKR1D1 SLC2A1 SUPT5H SLC25A26 SLC12A6 ADAMTS12 ASCC3 NFU1 COBLL1 DAZAP2 CACNA1E ROM1 MED12L IL20RB MMP3 PBXIP1 MTSS1 MDK SPATS2L CARM1 COLGALT1 STEAP2 PRKCZ HMG20A TMEM184B ARMCX3 TEAD3 KREMEN2 GFOD2 TMEM263 NAA20 DENND4B GPN1 SDCCAG8 EBAG9 PTPRC PPP1R12A PLEKHA1 SNRPA1 NAP1L4 DDB1 E2F7 RAD54L RCC1 MIS12 MYO5A RUMY1 HOXC10 ZNG1E FAU SBNO2 SOD2 TSC2 ITGAV VGLL4 SHISA8 AHCYL2 DNMT3A LSAMP DNAJC2 CPA4 ADGRV1 AKR1C2 DHX33 TULP1 PCBP4 SUPT3H SFXN4 CDC25C TMEM87A PPARGC1B TPRG1 MAST4 RTN3 AHNAK TUBD1 HAPLN3 ITPKC PKP2 RAB26 SPAG1 CAPN2 NCBP1 EPS8L3 MT1G PPID LSM14A CLASP2 UBE2E1 RFFL TRIML2 LYLDT1 KRT79 TERT P2RY6 PRUNE2 FANCA DONSON PNCK POMGNT1 A2ML1 TRPM2 RNF130 SLMAP NFATC2 CDK1 PRDM9 TRIM36 IRAG2 CDK2AP1 CHRNB4 GYPE KCNMB2 CHRM3 TNIP1 ANAPC7 GDF15 DOK1 VCAN RASD1 GABRB1 ACAP1 ERLIN2 MRAP SPATS2 PPP5C LEF1 NBPF3 A2M RAI14 GUCA1A VCX IPO8 VRK2 YEATS4 GJB7 PLAU SMARCE1 HOXB3 CBY2 TBC1D14

Column: 12276_2024_1289_MOESM5_ESM.xlsx-prad_tumor-Unnamed_0
Genes (155): THAP2 RAN ZC3HAV1 SIRT2 IL17D STAMBPL1 PCLO BTBD7 ANKRD29 MOCS2 ZDHHC18 ST8SIA1 RPL37 ZNF771 ZNF169 ZNF217 H2BC15 XKR6 TOP3B RPL11 EIF4A2 SLF2 CCDC57 NUP58 EED LENG8 THG1L PLA2G4C ATAT1 MBD3 SPINDOC CACNA1D NTPCR FOXN3 ZDHHC8 LHX4 PABPN1 USE1 TMPRSS11D GANC PML CAPS TPM1 LEKR1 SAXO6 FAM13A LRRFIP1 ZBTB45 PIK3C3 JPT1 VXN RBM4 OMA1 TRPM4 MSR1 RPL28 QDPR OBSL1 PCNX4 MAP3K12 KIAA1217 SLC39A8 RNLS PPP3CB ZNF721 UPK1A ARMC9 SERINC5 ADIRF UGT3A1 CC2D2A CXADR CNKSR3 SLIRP MAD2L1 SLC35A2 CHRNA4 SERF1B GOLGA7 DYRK1A FAT1 ELSPBP1 FAM120C IMPG1 B9D1 PCSK6 PRLR ARPC4-TTLL3 ZNF646 SMOC2 TAFA2 TMEM184C POLR1C KCNAB2 RBM6 PCTP ATP2A1 KCNMA1 UQCRB ASPH CETN3 TCAIM PPOX HECTD2 DYM VAPB JMJD6 ECE2 ATP2A2 RTRAF METRN TIMM21 PLD3 CEP68 GEMIN6 SUB1 PAM16 KLC1 EPHA6 PI4KB CDCA3 CDKL5 PDE4DIP ANAPC15 CD47 SLC13A2 WNK2 KIF22 SLC25A4 PCDHGA6 SEPTIN8 SPHK2 FBXL22 USF3 SNX12 PIGF C2orf15 UCHL5 SMDT1 FAM234A RNASE11 LARP6 TIMMDC1 KIDINS220 LCE1C ENTPD5 KLHL29 RNASEH2B DTNA RHOF YAE1 ABITRAM AHI1 LCAT NSA2

Column: 12276_2024_1289_MOESM5_ESM.xlsx-prad_normal-Unnamed_0
Genes (406): RASSF1 MEN1 GPI RNF215 IRF6 TMEM184B RPL13A LSM8 MTMR9 PRELID3B CAPNS1 UNC5C ZNF444 ARID4A ZFYVE28 ZMYND8 SAP130 LAMTOR2 ESCO1 CHD3 NEDD4L CLDN12 TTC7B PLCL1 FBXL19 AASDHPPT RRN3 SHMT2 DLX2 PARP3 EFR3A GOLGA4 MRAP RASSF3 DNAJC14 EPHX2 SLC45A2 ANO1 PPP4R1 ZNF862 LRP11 HTRA3 PSMD3 TDG ADPGK KMT5C ZEB1 LPP GPATCH4 DLX1 CLASP2 CASTOR1 TRMT112 STIM1 B4GALT7 MRPL3 FAM222B BGN PLPP1 PGAP1 NFATC2 FBLN1 STK3 SLC4A7 GALNT1 TXNL4A ACSL1 CYGB KDM3B LSM5 TRAF2 IFT27 KATNBL1 TXNDC15 TAPT1 EPN2 ZNF571 SPOP ZNF26 HEPH OPLAH AMPD2 ZMYND11 RAB5A PIGV MED28 PHETA2 PFDN4 HELB TTPAL TPO MAP3K20 ARTN KLHDC2 OTX1 SYNPO MAGI2 SHISA8 ADAMTS2 TMX2 MYADM PDLIM5 LAMB1 AGAP3 YTHDC2 CHTF8 RGL2 PBK ARHGAP1 FBXO28 COX7A1 IMPA2 C1QBP ZNF148 CHN2 MELK SLC39A11 NPFFR2 PARVB MYD88 TMED4 NAA50 SDHC MRPL10 PLEKHA1 CIZ1 CCDC88C SLC25A25 TXNRD1 ST6GAL1 RETREG3 TRA2A TMT1A NIPSNAP2 TIMM9 PGS1 INTS13 CD320 SC5D KAT5 GNPAT FAM156A MAK16 PLLP ABHD10 USP48 PSMD2 TBCA SLC25A45 SLC25A36 HLCS DHX33 CACUL1 ACAD8 LIMS1 CBX4 RFFL DENND4B VIPR1 CHST10 KMT2D PER3 THAP5 EIF3I KDM5B CCDC178 HYCC2 LRRC1 NAA25 AVL9 THRB PNPLA8 BMI1 NCBP2 THSD4 TECR SRGAP2 CLDN7 CDK1 CCNB2 NR3C1 LNX1 COL12A1 FANCC FOXN1 CPN1 SPATA24 EHF FPGS TGFBR1 PIKFYVE GALNTL6 RANBP6 GALE SERF2 KIF18B MID2 AKAP13 ATP5IF1 PKM SLC20A1 AGFG2 COL1A1 KIF1B MMP14 RPS6KA4 MRM3 KRIT1 RMI1 PNPT1 DCPH1 TWF1 APOE HMGCL SLC38A2 SETD3 RSPRY1 YBX1 GRK4 JPH1 TCF3 THOC5 TCAF1 P4HTM CAPN1 WDR1 PRUNE2 TEAD3 BARD1 BTN3A1 AMOTL1 GLTP PPP1R12A TSKU TBC1D14 RNF138 ZFP82 UGT1A3 RTL10 LIMCH1 RSAD2 TLR3 PTP4A3 GDAP1 NPM1 ATP8B2 OGN SLC30A6 ORC6 BLOC1S6 RPS13 CTDSP2 NUP155 BAZ2B RAB35 PLEKHG3 CYB5R3 TRAK2 TSC2 PAM NAALADL2 CTNND2 EMD DAB2IP ANO4 RUBCN KEAP1 TRIM23 HSPD1 CCSER2 DYNC1LI2 LRRTM4 CDK17 MPZL3 PEX12 PWP2 CPNE4 PPIA PAX2 MBNL1 TMEM106A C9orf72 SNRPA1 SPIRE1 FRMD4B ADIPOR1 GOLGA2 PTS PALM CLK1 ZDHHC3 OTUD7B LZTS2 RPS27A ECPAS SMPD1 WWP2 SLC2A3 C19orf53 CBX8 EP400 EAPP ARHGAP35 WDR5 AURKB LRP12 ANAPC7 THTPA BBS2 CALR UGT2B4 ST7 PTGS2 AMPD3 IFIH1 ANKRD66 RABEP2 CAPZB NACA UBA2 DLST NR1H3 MID1 CIPC RHOBTB2 MAGEA2B GLB1L3 ZNF426 MBD1 ZNF680 TIPARP GPRC5B NCOA5 EAF1 DMTN LSM14B NR4A2 RAD21 NABP2 GADD45B KPNB1 BROX FAM53C COQ5 DNMT3A ITGA6 SERINC4 ITPRIP RUSC1 TGM2 ATXN7 LAS1L CLK4 NBL1 NACC1 PEX19 KCNK1 CMTR2 KLF13 ACTL6A PUF60 PHYHIPL LCP2 INPP4A TFDP1 AFG3L2 RPL32 EIF4G2 NDUFA2 NUP54 ACTR8 KLHDC1 TASOR2 POC1B GDI1 WTAP BZW1 ZNF197 WIZ RPA1 CDC25C UBTF PIP4K2A PFDN6 CYTH2 SNRPD2 ARID1B ZNF358 ANK1 CLMN TACC1 UGT1A7 INTS12 OXSR1 TRIM35 WIPF2 CHD4 MPST CLIP1 CENPA MFN2 SLC25A13 RPS6KA3 VGLL4 CTIF GRIK3
